Paper: PMC10715216
Source: Rummagene, which extracts columns of genes from supplementary tables. Genes are given as human symbols even where the study used another organism, and not in the table's order.

Column: spectrum.02213-23-s0001.xlsx-sheet_1-Unnamed_10
Caption: performed with calculated weighted UniFrac distance metrics, which reflected bacterial diversity among different groups (**Table S3**)  spectrum.02213-23-s0003.xlsxTop 1% genus relative abundance of the study population  Click here for additional data file
Genes (14): DNAAF1, CCNO, ODAD1, DNAAF11, CCDC40, DNAAF3, DNAH5, DNAAF4, OFD1, ODAD3, HYDIN, DNAI1, CCDC39, DNAH11
